Gene lists read by software from the paper's tables and supplementary files (Rummagene). Names were converted to human gene symbols, whatever the organism studied; row order is not kept.

Genes (10): S100A2, S100A9, YWHAB, CANX, KRT19, FLNB, KRT7, HNRNPL, IVL, S100A8
Column: nihms618150.nxml--Symbol
Caption: (Table 2). Two groups of regulated proteins were 5 up-regulated and 5 down-regulated proteins (**Table 3**)  Arsenic regulated proteins annotated with keratinocyte termIVLS100A2S100A8S100A9YWHABCANXFLNBHNRNPLKRT7KRT19

Paper: PMC4240501
